Paper: PMC10029192 (part 2 of 2)
Source: Rummagene, which extracts columns of genes from supplementary tables. Genes are given as human symbols even where the study used another organism, and not in the table's order.

Column: 13148_2023_1432_MOESM20_ESM.xlsx-Sheet1-Unnamed_12
Genes (1962): BMP1 SYT16 SPPL2B ASIC2 EIPR1 GAS7 TNIK PHETA1 PRR13 NFKBIA FAM114A1 USPL1 MIA UNCX ZNF710 YBEY CLSPN MMD BEGAIN LGALS7B TRAPPC6A CRYBB3 SHISAL1 CDC34 TIMP2 TAFA2 RNF220 ZNF395 ARIH1 NACC2 ECE1 KIF12 ANXA4 TANC2 TFCP2 GLRX5 ADORA2A EXPH5 CTNND2 ALDH1A2 NCEH1 TAFA5 LDLR MOV10L1 UNC5A FSTL5 COX4I2 DAB2 NBPF1 EPB41L4A CCDC66 NUP160 ABCA5 C6 KRTAP2-1 PRSS22 CSGALNACT1 NTN4 BICD2 CPSF6 SS18L1 UBIAD1 SLC2A3 NOVA2 TRUB2 IPO5 TCTN2 ANKRD30A UQCRC2 FABP5 SSBP3 BRSK1 LMF1 NFKBID MYO5C DAGLB NAIF1 CDK11A NLK HAPSTR1 ALDH3A1 RPL6 POMT2 SATB1 PKD1 IMPA2 MIDEAS ATP5PD TAC4 CMIP RALGDS ASGR1 ZNF281 PBX1 GATAD2A WNK2 TK1 FAM241B CREBBP MICU3 INTS14 MTHFD1L MYO1D ANO6 NME3 CYTIP ACP3 FGFR1 RMND5B AIG1 PLPP6 SMAD7 BACE2 GIPC2 CFAP410 IBA57 DHCR24 ZNF423 CREB1 KIAA1671 ARRB1 PAK6 REPIN1 PRR14L ELL GRK7 GRK3 PUS7L AGRN RBBP8NL RAD23A AQR CABP7 MOB2 ADAM33 P3H2 BAZ1A ASAP3 PACS1 CLVS1 SWAP70 DDX46 MTSS1 ZCCHC24 TECR IRAG1 RGSL1 SHROOM1 RAPGEF2 SCARB1 ST6GALNAC6 MANF TOR1AIP2 CKAP4 SORBS2 CLN6 DNAH3 DUOX1 MTSS2 NOL6 PGAP6 NAE1 AGL MUC15 SGCE ZNF160 MAN1C1 KCNH3 FBN1 RBPMS SLC3A2 SNX33 ZNF354C ZFTRAF1 KPNA6 ZFC3H1 PIK3CB MGST2 EVA1A TNFSF11 LRP1B PLEKHG3 ITPR2 WNT5B SV2B PISD DFFB NSD1 BNIP3L ARHGAP42 TTC21A SERPINC1 NPTX1 CYRIB AGK PEX14 NRXN3 INPP5F PROSER3 SMOC2 BCLAF1 MPP7 C5AR1 SLC13A5 GRN HK1 GPX3 CSMD1 HOMER2 BCL9L HOPX CCND3 OTX2 GPATCH11 ING1 KIFC3 LRRFIP1 UBAC2 DET1 ABR SPACA1 EPHA1 GIMAP5 SPPL3 CFB KMT5A NSMCE2 ACTG2 DCAF5 MSANTD2 OR4D9 BNIP5 TAF1C BECN2 TFAP2C VTI1B FAM151A GFRA2 CAMSAP2 SMIM10L1 SLC2A10 CBL GBA3 EIF5 FER KRAS SPIRE2 DYSF GPM6A AFAP1L1 SRGAP1 OLIG3 GALNS IP6K2 RPL26 COPZ1 PTPRD LAMB4 RMND1 GTF2IRD2 ERBB4 IBTK NFATC2 CACNA1A BAZ2B CADM1 PBOV1 ADI1 SPINK5 ZDHHC17 NAB1 TBC1D16 LRRC75A FAM222A NUSAP1 EXOSC9 NRBF2 NEDD4L PDLIM2 LSM3 MICALL2 FOSB KLF13 FBN3 LRRC8D DAGLA OBSCN SMCHD1 TBC1D10A FTO GLI3 RHPN2 ZNF556 TNNT1 TUT4 STAT3 SIPA1L2 CNTN1 TARS3 ITGA9 CDCP2 IER5 UCK2 SEPTIN4 LMNB2 PLEKHH3 ZC3H3 CIMIP1 VAC14 MACF1 AKR1B1 FNDC3B CMYA5 LIMA1 PKD1L2 CDYL2 SCIN SUB1 SUN1 CD46 KCNAB2 PALM2AKAP2 AGPAT3 FAM149A FHL2 CD69 CDKL3 SDC1 RBX1 SUPT3H SALL3 PDZRN4 SPTLC2 CNTN3 CPNE8 RASGEF1C OR4A47 FAM193A CLOCK COL6A2 PLD3 RHBDF1 EMP2 MAST4 RPL7 ADGRA1 FOXK1 RAPGEF1 ZMIZ1 SHROOM3 PABPN1L SPOCD1 SEPHS2 RDH13 MYO16 CSH1 FGF21 CNEP1R1 CRACDL LRIG2 PALM3 TRIL CDH16 SLC35D4 SLC38A7 TMEM14C ADGRL4 CYP27B1 DOK4 KLHDC7B TBCA APLP2 INO80 KPNA7 SCN5A EYS GATC MREG EIF2AK4 LIMK1 ASCC1 CCNE1 RAB11FIP5 PKP2 SZRD1 IRF2BP1 ZNF723 DERL3 PTPRS ZNF365 TOX2 NRBP1 SFRP1 TMC1 KCNC4 ORAI2 ARHGEF17 S100A11 RAB7B DLX4 FAM20C CA9 C1QTNF8 PAK2 NIN ADCY10 USP7 SPATA9 ANGPTL2 RAB27B DOT1L NBAS ABCB9 NFIB FLNB PNMA1 FBXW4 MORN3 LCORL RECQL4 H2BC14 LRRC28 FOXJ3 COL23A1 INPP4A MED12L CCNF C12orf71 RAB11FIP4 TUBA8 TRIM55 MBNL2 TRIP10 CCDC172 PRAG1 NSUN7 PHAF1 ADCYAP1R1 GRTP1 IL34 GNAO1 TBC1D9B GLCCI1 IQSEC1 SMIM1 ELSPBP1 LSS SLC5A4 MGLL ALS2CL DNAAF2 SUZ12 CYP4F11 JPT1 PTPRN2 LANCL2 PSG2 MYO1F TRAF3 MYO5A CMBL CAPN12 NOP53 ID4 LY6D IRX5 TNFRSF19 ARHGEF10L MYT1L SBDS TRABD CCDC185 C3orf18 SGIP1 TPO KCNG1 FCSK ECSIT MBP BAIAP2L1 EIF2D CDC37 CEP72 ESRRB CLDN19 ADAMTS2 MINK1 GINS3 EMB SMYD2 CNPY1 WRNIP1 GOLT1A DCC ZNF730 DPP9 UNC93A SLCO2B1 ADAMTS1 DNMBP CORO2B PRMT8 SPRY4 IL2RB COQ2 SP1 LRP11 POR PRKCH CYB5R3 PCSK6 FBRSL1 RNF166 RPL35A RMI1 EPHA8 YWHAG PARVB FAM184A UBE2G1 FMN2 STX18 CSNK1E ATP6V1B2 LHX6 SHANK2 NMRK2 SLC4A5 SIM2 FBXO27 CXCR5 MCM5 KCNQ3 UBE2K NDRG3 LRRD1 KAZN HIC1 FLCN NANOS1 PLK1 EIF3H TTLL8 PSD3 EDN2 OBSL1 MOB3B CACNA2D2 EPC2 RBPJ SLX9 MTMR4 NRP2 IP6K3 ATG4C MAN2A2 SH3PXD2B CEP85 ATP5F1D ARHGAP22 ANKFY1 GRIN3B DMC1 ING2 SPATA22 C16orf86 HACD3 NOBOX TEDC1 SLC6A13 SLC15A1 TMEM40 QRFP JCAD YWHAE UBQLN4 ERI1 PLXNA2 FAT1 CYB561 ATP6V1C2 CD38 DTNB PANK3 SYN3 INHA HTR3E POLR2L SHC4 RRAS CUBN GNE PBRM1 CSH2 SIPA1L3 ERGIC1 MCM9 GADD45G STC2 HMG20B EED DLGAP2 TAF3 DPF3 ITPRIPL2 MARCHF10 CDK18 APLP1 LGALS8 KBTBD7 DHRS7B LAMA5 FBXO31 RHOBTB3 ERC1 TTLL10 MATN1 TCF23 NT5DC4 NIBAN2 STK40 RALGPS1 DDB2 ASAP1 MIIP GLUD1 LYPLA1 RORA IL1A CRIP3 KAT7 GRAMD2A CCIN LGALS9C DDA1 FIGNL2 TUT7 TSNARE1 MUC16 FGF22 LNPK PITX2 EEF1AKMT1 RBFOX1 CFAP144 PLG RGCC FLT1 SLC7A2 TTC34 WDR86 CD300LG TNFAIP3 CUEDC1 RIBC2 ERICH1 SMARCA4 ERFE CYP11A1 NME2 UQCRH XPO1 MAFB SH2D6 CPZ C14orf180 EDN1 ELAPOR1 ERO1B PGS1 SLC12A6 RBM15B PIGV PTMA TDRP PEAR1 PGLS AHCTF1 KDM2A PPP2R5C CST9 FCN1 ANO8 CTIF GPT2 DAB2IP OLFM1 KLF15 GFM1 KIF21B SCOC TBX3 MLPH RBFOX3 AGAP1 GALNTL5 LMTK1 ZNF438 ZC3HAV1L PTBP1 ZFP36L1 TEX19 MYOZ3 DVL1 FBLN1 MAGEF1 KTN1 PODN PCID2 GPR37L1 NLRP2 LHPP PRSS36 GOLGA8O GOPC ATXN7 ENPP2 ZNF592 TGM2 BMP7 SIN3B ATMIN ADAM12 ELFN1 DYRK1A CLIP2 HELLS PSPC1 PLIN3 PLK2 ARHGEF40 TMEM170B DISC1 ADIRF GLT1D1 FUT8 CPNE7 HECA RALBP1 RAB20 PALMD SORBS1 PIBF1 TYK2 DENND2A THBS2 SDK2 FBXW7 CARTPT CAB39 TMTC2 TMEM209 GALNT13 CRYGA SEMA5B ZNF565 FAM53A GNB1L CCDC68 BLM RND1 ANXA6 AGT TANK RFLNA SLC15A3 IL17B ARHGEF28 ANPEP HS6ST1 CLIC3 CDKN2B LPCAT1 NENF CAPN2 RNF212 GYPC FZD10 SPNS3 MAGI2 SAP130 SGSM1 CEL PIM3 STAU2 LGR4 TSEN2 NXF1 CNKSR3 SCHIP1 SRSF6 UBE2L3 INPP5B CSNK2A3 INSIG1 PARD3B SH3BP4 PPA1 ZNF532 POU2F3 DOCK9 CTNNBIP1 RIPK4 ST8SIA4 PARP11 SAFB UBE4B TPST2 XRCC2 HSD17B12 SNRPA1 CFAP73 PSD4 ANXA5 C6orf118 REV3L SHB OR14K1 TMEM270 QKI IRF1 COA8 DIRAS1 ZNF680 PCDHGB6 GK2 MAPK6 TLE5 KAT14 MAPKAPK3 RBM47 JARID2 XDH SORBS3 TLL2 ACSS1 ERCC6L2 ALPP KCNN4 ARL3 PHACTR3 CCN2 MTCL2 TEKT5 TIMM44 SP100 KCNE4 PLEC LAPTM4B DLG5 WTIP MYLK DRD5 FOXI3 CARD10 NRARP CIMAP1B GMPR HDAC4 TMEM160 H2BC21 ADSS1 GRHL3 RAPGEF6 FNBP4 PTPRH BCL2L13 ZNF254 EFR3B ALPG DNAJB8 GYPA TENM3 SMARCA2 POLM ASPM NEDD9 POLR1B RBM19 IGSF9 GDA VRTN LDLRAP1 TBC1D14 AUTS2 SPSB1 IL17RC PXDN SECISBP2L TNS3 ASRGL1 RIPOR3 FBXO32 LUC7L2 UQCRHL SORCS2 SERPINF1 THSD7A ADGRG6 KSR1 CELSR1 GATAD2B GSTO2 CCDC61 COG4 RFESD AOPEP RGS3 TULP4 NKX1-1 MAFK CHRNA7 ZP1 EXOSC10 GPR6 MUC2 ATP2A2 CRIM1 ADCY9 CCDC8 GRM4 ERF CALML5 H1-6 CUX1 ALK SLC28A3 TIMM50 AP1B1 SMC6 NAPRT KCNQ1 MATR3 CDH23 CD109 RFFL CHRNB4 GCM1 GNPTAB CLMN TOM1L2 RAD51 RNASET2 PRKCA GSTP1 RABAC1 SHISA2 CCAR1 BCAR3 C7orf57 SOX10 MUC5AC DPYSL4 RPL8 SNX8 CTRB2 BTBD19 ADORA1 CYB5A ADARB2 CAMK2A CCDC177 C19orf33 COLQ UBAC1 PAFAH1B1 METTL21C ANKRD30B ANK3 PGRMC2 CAV3 ITGB1 DUSP4 TSGA10IP GLTP RPTOR AKNA RRBP1 YWHAQ ABCG2 PAFAH2 ZNF600 FERMT2 SDC4 H2BC8 CPO PAX9 CHMP1A PLK5 DNMT3A PRKAG2 MYPN MAP1A ABTB2 ZNF184 NUTM2F SPDYE16 ATP10D TMEM94 PLD2 TENM4 TRIB3 MUTYH CYTH3 PHC2 MCM3AP ATG10 GPR137 MXI1 SHANK3 COL20A1 OPALIN RESF1 PPP1R12C FFAR4 ADGRE2 FZD1 XXYLT1 ANAPC4 SIL1 FLVCR2 ZNF326 THBD MRPS25 HDAC7 TBCD NVL GRAP2 WDFY2 RAP1GAP2 H4C12 ODF2 JOSD2 GRIN2D KLF6 MAN2A1 SLC38A10 PCDHGC5 LTBP2 TSSK2 CFAP20 EGFR FSTL4 FAT3 MACROD1 C1QTNF7 WWC1 NTNG2 KRABD3 APH1A RNH1 RSRP1 SOCS3 SNRNP27 LDLRAD3 FGFBP2 S100A6 SLC23A1 MDFI TRERF1 SPRED2 GRM5 GRIP1 UQCC4 ZNF516 WNT5A NPEPL1 CECR2 PLCD1 TMEM26 TNR SLC22A23 NCLN CCDC85C GPX1 SERP2 GAD1 SOX4 TLL1 UNC13A WHRN ZNF766 TYRO3 RAB40B COL16A1 METRNL CPEB3 RHOBTB1 PLCD3 SERP1 GASK1A GPR107 PXDC1 TPMT CTBP2 TLN2 DKK2 TBC1D21 FAM163A MAFA ELN RNF111 FAM110A TAS2R41 ZNF853 TXN2 HLA-F TMEM184B HRAS GPAT4 TAF4B ATF7IP2 ARID3A C5AR2 BAIAP2 MTMR3 AJAP1 IL4R LMO2 EBI3 TMOD1 DNAJC14 IPPK IGHMBP2 RERE RPL13 SLC39A11 GNA11 SLC19A1 LTBP3 SPTBN2 IGF2BP2 NAPA MLYCD SGPL1 YJU2 KIF26A C11orf16 ARID1B USP22 AP3D1 GPD2 CA8 ADRA2C PKM TMIGD3 JUP LPIN2 HPSE2 SBF2 DRC8 PROZ PHRF1 SLC12A7 MRPS6 PJA2 CLPB FADS3 PTK2 P2RX4 KIRREL3 MROH6 FHIP2A TAGAP DCUN1D1 SMG1 RAD51B CDK2AP1 C1QL4 UMODL1 STON1 NRCAM UQCRC1 C1QTNF3 KIF5B HCN2 HUNK NTM CDC123 OCA2 TMPRSS6 CLDN4 TP53I11 LRRK1 DPPA4 SGSM2 SCPEP1 BAHCC1 EGLN3 NPBWR2 CREM SUSD2 GALNT9 FOXN3 H4C8 SDHC GRAMD1B CXXC5 TPCN1 TEKTIP1 WBP1L RAB11FIP1 SH3PXD2A EVL GRHL1 GDF15 FAM240C LIMCH1 OR7D4 ZFAND3 ZNF407 EPS15L1 SLC6A9 DENND3 SEC61A1 NEBL NFAT5 LASP1 DOCK5 AKT2 CERK ZDHHC14 CRTC3 HNRNPL RHEX GXYLT2 LRTM2 PDE8A SLC60A2 KATNBL1 ZNF585B DPY30 GCNT4 CNGB1 PHLDB2 SART1 MFHAS1 TMEM39A FCAR DPRX KCTD3 ARHGEF15 SASH1 LSM14A CDK20 SLC4A7 DHX40 UBALD2 TSPAN9 CDH26 TRABD2B TDRD12 FIMP1 ZBTB10 ACSF2 VAV2 SMPDL3A TIPIN ACAP3 SIRT7 GOT2 ITIH5 TADA2B SMAD2 NECTIN2 RBM24 NECTIN1 RPH3AL BCL2 ZNF267 OBP2A MCMBP NFYC MSX2 NEK6 ZNF639 UBL4B PC ZNF300 PCYT1A CDK5RAP3 ACTR2 MFSD12 GNAQ EBF2 COL14A1 ZNF521 RAB1A WSCD1 ADCY5 SEMA6D NCBP3 ABL1 GNPAT PSMD9 ABLIM1 VPS53 MGAT5B CRTC1 LRSAM1 RCSD1 OR6C3 GJA5 PTPN23 TRAF7 LMTK3 ZNF747 MIB2 P2RY6 CEP164 SPRED1 TNNT3 BCAT1 LLGL2 MAP2K3 WNT7B RALY RGS6 HAGH MLC1 DUSP28 CCDC200 S100A8 SERINC2 MYO7A TRIM29 KIAA0930 EDARADD NPAS2 ANXA8 AKR1E2 EPHB2 ZNF736 ZSWIM4 DVL3 ADAM9 RASA4B TMEM242 RIOX2 ZNF573 RPL3 PDZD2 PTPRE DST BRINP3 PSAPL1 WNT3 NPAS3 LAMC2 ACYP2 CSF2RB RGL3 SMURF1 SMAD6 ADAMTS14 GASK1B SAG PHF20 CRB2 AHNAK APOBEC1 SLC5A10 MAP3K13 TGFBR3 VWF IFI30 CAPN1 TMEM184A CHERP SACK1G SPIN1 MTHFD2L LMO3 NGEF CACNA2D3 GPC1 COL4A2 H2AC25 SYT1 AIF1L DNAI2 EVPL INO80E LARGE1 PSMD14 MCHR1 GOLGA3 SLC37A3 NFIC JADE1 AHDC1 SH3BP2 ECEL1 SLC6A2 HIVEP2 SGMS1 FAM3C TPM2 RPS7 ATN1 DNMT3B SEMA3F MYADML2 FBRS RCC1L EPS8L2 HAP1 MYO9B UBE3A SERPINE1 CYB5R2 CD7 TMEM132D SMOC1 DPH1 KCNJ6 TAF1B OTOP1 ARHGEF7 FAM47E GMDS F11R TUBA3E ZNF701 BMPR1A STX8 GALM RXRA SLC6A4 SLC20A1 KDM4B HOOK2 CA5A SSU72 TASOR2 ITGBL1 PTPRU UGGT1 CBLB HAS1 CTNNA1 LARP4 ZNF684 SF3A2 PHLDB1 ZBTB7C HSPG2 INCENP AKT3 POP4 CDC14B PSEN1 PON3 DAPK1 DNLZ PIK3C2B SLC7A7 TTC5 MLLT1 CACYBP ZMIZ2 PPM1J CST8 ZNF215 HEBP1 SCEL NAA25 KIF17 EEIG1 TIGD2 CCDC74B ZBTB38 KCNJ18 GRK5 OPRD1 ZCCHC8 VGLL4 SLC1A1 PCDHGC3 TSPAN15 CALN1 ZC3H4 RAB5C CLASRP FFAR1 NR2C1 LARS2 RWDD2B C10orf105 GH1 LAMA1 CEACAM16 KAT6B PTPRM BORCS5 MLF2 NEURL1 GBGT1 DYNLL1 FBXL4 TOE1 PCF11 SLC1A7 PTH2R HYCC1 HMGA1 CPAMD8 TMEM114 ARHGAP8 XYLT1 KIF1A FBN2 DENND1A RTCB SCAMP1 DCLRE1A SRR NOTCH3 COL5A1 ZNF564 ZNF7 SH2D3A LIMD2 UMAD1 PTPN14 VAT1L URB1 TMEM92 ITPRIP GRIK3 HCRTR1 UXS1 FBXW12 ZNF398 CCDC124 TSPEAR CFAP45 OBI1 KCNT1 IQGAP2 SLX4IP IER5L SPOCK3 DIP2B ZAP70 PRKCG LDLRAD1 C10orf90 BARX2 HNRNPM FST EHBP1 EDN3 RIC1 RFX1 MARS2 ENSA IKBKE KANK1 SGO1 HABP2 C19orf12 PHF21B KLHL22 DGKG TBC1D8 SH3RF1 STON2 MCF2L INSR SCTR GLI2 KYAT3 CBFA2T3 CPXM2 CDC42EP4 RAB11FIP3 PKNOX1 PDCD5 GBX2 P2RX7 ATP5MC2 SH3BP5L SETD1B ST8SIA5 CYP2E1 FLVCR1 ULBP3 FIBCD1 DOP1B EML6 ST3GAL1 TMEM125 GXYLT1 LUC7L3 SLC9D1 MYL10 TEAD1 ABCB10 LRP6 TAPT1 TRAPPC9 IZUMO3 MYADM GJA1 CWF19L2 ZNF354B SMIM26 HES5 BANF2 CRYBG3 NRF1 CDH4 TNFRSF1A LIMD1 DOCK4 SIAH1 CA6 VIPR2 PPFIA1 CAMTA1 IFT43 RFX8 MAPK8IP3 PIK3CD CCDC57 TLE1 OR52K1 KIAA1549L SLC14A1 GSN BCR MEOX1 TAS1R3 STK11 FGFR3 PTPRG ATXN7L1 AK5 PDCD11 ZNF488 KLHL6 TIAM2 ACAA2 CDC27 SLIT3 ARK2C SH3GL1 CCT2 ETV6 HRH2 ABHD17B SYNE3 AGXT MED18 IL17D SPIRE1 LRP5 ECHDC3 RIN3 SDK1 UBE2D4 ZNF808 BNC2 SLC41A2 TNIP1 SCCPDH APBB1IP FAN1 CWC27 FOXP1 GIPC3 ST8SIA1 BPTF SMARCD2 CDX2 RABEP2 ZSWIM7 RASA3 CYP2W1 KHDC1L PPP5C TOLLIP SLC7A10 ZNF596 PRLR LYPD3 MYOF ALG5 CFAP36 INSM1 PLB1 NTSR1 MVK ICE1 RYR1 LRRC47 RMND5A SNAP25 PMAIP1 LTO1 SLC38A12 TMEM41B NUDT7 SMIM13 RAP2B ALOX12 SSH1 RAB26 GALE MCAT MAP2K2 RELB ZNF507 MSI2 SNX29 PRSS16 SMARCE1 SCUBE3 KHDRBS3 UTS2R TIMP3 AP1M1 CR1L ZFHX3 B4GALNT3 ITPK1 CDH18 KLHL29 SP4 TPPP CPLX4 TVP23C TSC22D4 TTYH1 FDFT1 TSPAN32 ETS1 RIN2 TSN TGIF1 ARG2 HNF4G SLC43A2 PRRC2C RAB32 CCDC149 HNRNPH1 AFAP1L2 ARHGEF18 SULT2B1 SDHAF2 ITGAM BEND5 RPGRIP1 CHGA DENND10 BABAM1 ACKR3 ARK2N ANKRD13A GFI1B MEAK7 GNAI1 MVB12B GAS2L3 ASPG SLC44A1 ICA1L DCTPP1 COPB1 MED15 ZFPM1 TLE6 RHOU GCNT3 PEX26 CHCHD5 NDUFA7 MOGAT3 SKI TECPR2 CLEC16A ALG10 NOL11 LZTS1 PABPC1 ACTL7B CACNA2D1 PSD HIPK2 GAB2 MPV17L IL16 HNRNPC ZFAND5 GSE1 P3H4 FUBP3 KLF2 MDC1 FAM120B SPRING1 ISL2 THAP12 SCAMP5 BLOC1S4 EIF4A2 HBQ1 MLH1 MTCL1 HNRNPLL IFT140 NDN BBS2 ATP13A3 CCDC157 ANKRD9 DPY19L3 DKK3 HOXB3 UBAP1 UBE2F RAB31 CATSPER1 RBSN CATSPER2 MEX3D CCDC74A BRD3 CLPTM1L GUF1 ANKRD13C UPP2 PLCG2 BMPR2 EPHB1 ERBB2 LRRC30 AKR1B15 SLC5A12 SULT1B1 RACK1 CFAP57 DPPA3 PCDHGA5 RCC2 HAUS1 EXT1 CRK C1QTNF12 GLIS3 EPHB4 JPH3 KHNYN PAQR8 SCGB1A1 RAD21 NELL1 MBD5 ZNF394 ZFYVE19 EHHADH SNX6 UBXN6 GSG1L ZNF609 HS1BP3 ASPSCR1 CYP24A1 BANP USP12 CNTN5 ATP9B USP25 FGD5 PMVK ARHGAP12 ARL8B KLHDC2 SMIM28 RPS2 PAFAH1B2 TCF4 CTR9 VWCE TNFRSF8 LOC400499 RNF157 PUM1 MCPH1 KIF5C ID3 B3GNT2 SPINT2 RDX NFYB OTUD7A UNC13D EMILIN2 MEF2B LSM12 RPS26 MYBPC1 CCDC69 SYNPO ADPRH KCNJ5 TCF7L2 CFL1 UQCRFS1 NRXN2 MFSD8 ABCC2 SCX RIMS1 PCBP3 TRIM71 WDR64 RAD51C TBC1D2B AXIN1 GM2A HES1 ITGB4 FARP1 DTNBP1 PTPA FGFR2 UBE2R2 DEFB126 NRTN DGLUCY MTOR LRP8 TNS1 STARD13 FAM163B CHD1L PITPNM2 DENND4C SLC49A3 ACTR3B ZMYM5 MAPKAP1 NXN RIPOR2 JAM3 DNAH10 ASH2L CD300LF ISM2 EPB41L3 ZFAT ACTN1 C22orf31 SNX19 TLDC2 MCRIP2 COL4A3 ATP5F1A RREB1

Column: 13148_2023_1432_MOESM15_ESM.xlsx-Sheet1-Unnamed_11
Caption: each bin, which revealed that the vast majority of difference values were distributed between -**15**  Additional file 15. Table S3. List of AMA-related DMRs. DMRs:200bp bins with |differential DNA methylation value| > 15% and q value < 0.05
Genes (360): OR2J2 PPP2R2C GCG DGLUCY GGT5 ABCA3 CCDC172 APOBEC1 FRAT2 SCT SCFD1 SLITRK1 ABR DYSF NAA25 ZNF184 TELO2 EML1 NTRK2 SLC6A15 SBNO2 CCDC174 GRB10 REG1A NOX4 TMEM120B CALB2 RERE CIAO3 CSNK2A3 ZNF536 SS18L1 COP1 FRMD4A LFNG CCND1 PDCD6IP SLC14A1 PGS1 C11orf87 HCN1 EFNA5 CACYBP DAB2IP NRXN3 AIFM3 HOPX SLCO4C1 UBXN10 CDH9 SCN7A HDAC11 SCIMP CA8 GARIN4 CCDC14 IQCE DOCK7 GABRA5 LRRC37B RPS29 CD46 CSNK1G2 NAB1 CDHR3 OSBPL10 PIK3CD SSUH2 CPT1A KBTBD8 SH2D6 H1-6 CAMKK1 ZSCAN25 CAMK4 TEX9 UCMA CPXM2 URI1 KIF1A TMEM184A FTO FSTL5 GAK ZNF239 KRTAP10-12 EIF3H KCNJ2 TEKTIP1 TRIO CACNA1H PLCH2 EBF1 IFT81 DDA1 ENSA ITGB2 GALNTL6 NOTCH1 CYP27A1 DLAT SNRPE PTPN20 SASH1 NRXN1 BATF2 ATP6V1C2 NEK6 SNX6 CTDSPL2 TSPAN17 DEFB126 EFR3B RNF19A AGAP1 SPATA31D1 TFAP2B IQSEC1 MLLT1 ELFN2 ECT2 OR11H12 NKX6-1 CAPRIN1 TRIM5 DAG1 TMEM18 CARD11 TKT TENT4A ZNF665 EPHA8 FAM169A PEX14 ELAPOR2 EYA1 MEIS1 LSAMP C1orf94 TIA1 DISP3 CNTNAP5 GRIN2D RHNO1 PDS5A BIN1 EMP1 LNX1 TGDS AKR7L AMOTL1 CNGB1 EN2 CDH18 ATRNL1 INSIG1 QKI ADORA2B TSHZ2 KLHL29 GLI2 ITPRIP TPST2 FIGNL2 RNF126 CAPN8 FERD3L PLB1 ANKS1B GLI3 COL11A1 PRDM9 WNT3 METRNL ESRRB ARK2C TRPS1 PRDM16 ACAA2 JARID2 TPP2 WNT11 PDIA4 LMO3 PHRF1 CENPA GSE1 ZNF710 NFAT5 MCM9 TADA2B NUMBL CCDC196 SLC2A10 RAB35 SLC37A1 BARHL2 OSBPL6 PDZK1IP1 TSPAN33 ALDH9A1 MAPT YWHAZ FGL1 OR10H5 NDUFA11 CRYGD GNE TMA16 RBFOX3 FGF9 EPRS1 DHRS7B ANKRD23 NSD1 CR1L OLFM2 GRAMD1B RUNX1 ZNF785 PMEPA1 ADRA2B ENPP7 CFAP74 SLC22A23 ADAMTSL1 BCAT1 CADM1 ATL2 SCAMP1 SCCPDH LDLRAD4 FAM13A CSMD1 KCNF1 STX1B MYO15B IPO5 STX8 FAR2 DENND2A GNGT1 YARS1 ALCAM UBAP1 MYBPC3 PTPRD FPR1 PJA2 PERM1 EIF2AK4 CCDC178 SPG7 TMPRSS9 FAM90A1 CPNE8 SIRAL2 MRM1 ZSCAN5A VPS53 QTGAL TADA2A TSPAN11 NMUR1 EPS15L1 ERBB4 PLBD1 CDK11A CDKL4 LRRC14B HAS2 EGLN1 RASGRF1 VOPP1 ATP11B TGFBR3 HS3ST1 UGT2B7 TMEM114 MYT1L MROH5 PSEN1 GFM1 PLXND1 TAFA5 PDCD5 IL2RB GPIHBP1 EPHB1 RTN4IP1 MICAL2 BCAR1 BECN2 GJA1 DNAH5 LHPP PPEF2 CTBP1 PSAP GPD2 CHRNA7 CPO RFX2 WNT7B RBM47 LAPTM5 UBE3A EDAR MIIP SLCO2A1 GMDS NRG3 SPATA13 ADAMTSL4 TUBGCP3 AJAP1 PARP12 GNAZ PEPD LHX9 UVSSA BAIAP2 LARP4 NR4A2 ZC3H7A SHISAL1 UNCX CPHXL NOS1 ZNF490 WDR41 RXRA COL5A1 LSM8 TTI2 GPM6A XXYLT1 POLA2 EXOC2 NKX2-6 RNF144A HACD1 AK5 FASTKD1 CALN1 LCORL SMARCA2 IQGAP2 CD109 EHD1 GPAM BLTP3A ZC3HAV1 AP1M1 KYAT3 RGPD2 GPC1 SMOC2 RFC3 ZFAT

Column: 13148_2023_1432_MOESM15_ESM.xlsx-Sheet1-Unnamed_12
Genes (360): RERE ZSCAN5A CADM1 RASGRF1 TEKTIP1 CARD11 SLITRK1 GNGT1 FGL1 GARIN4 ARK2C CAPRIN1 EHD1 CENPA PPEF2 PTPRD DHRS7B PSEN1 METRNL MRM1 ALCAM UCMA IQSEC1 ATP11B TRPS1 NOTCH1 DEFB126 LHX9 TPST2 FAM90A1 SCT TMEM120B UNCX QKI NMUR1 ADAMTSL1 NFAT5 GAK WDR41 PLXND1 ZC3HAV1 PDZK1IP1 IPO5 PIK3CD AKR7L AGAP1 SLCO2A1 FTO CCDC178 CDHR3 PHRF1 TMEM114 RAB35 NAA25 LRRC37B ZNF536 IQGAP2 MAPT GJA1 TKT WNT7B PLB1 CSMD1 SCAMP1 C11orf87 TPP2 BAIAP2 NRXN3 EPRS1 VOPP1 PGS1 SPATA31D1 PRDM9 COP1 MIIP GLI3 PLBD1 KCNJ2 PDCD5 BATF2 AK5 DNAH5 GPM6A SLC2A10 ZNF184 CDK11A UVSSA BCAT1 HACD1 ITGB2 CALN1 MICAL2 RBFOX3 MLLT1 XXYLT1 LDLRAD4 PEX14 FASTKD1 DAG1 ANKS1B EPS15L1 EXOC2 SLC14A1 EFNA5 PEPD GRAMD1B GLI2 RBM47 CPHXL NKX2-6 COL11A1 FERD3L FIGNL2 CDKL4 SLC22A23 OR2J2 CIAO3 LCORL CAPN8 TGFBR3 NRG3 ZNF490 GPC1 ADORA2B MYO15B EML1 MROH5 SMOC2 AJAP1 GSE1 DGLUCY GNE CACYBP TSPAN17 ZNF710 UBE3A SLCO4C1 PTPN20 UBXN10 ECT2 SH2D6 OLFM2 NAB1 PSAP LFNG TMA16 IQCE DENND2A PMEPA1 ADAMTSL4 TSPAN11 TTI2 KCNF1 EN2 ABCA3 SCCPDH TRIO HAS2 RPS29 KBTBD8 CDH18 ERBB4 H1-6 EPHB1 CAMKK1 SS18L1 CTBP1 GPD2 CACNA1H TMEM18 URI1 ADRA2B CPO TEX9 RNF126 CCDC174 RTN4IP1 ALDH9A1 UBAP1 CA8 DAB2IP BLTP3A SMARCA2 DLAT ZNF722 CYP27A1 DDA1 APOBEC1 HS3ST1 STX8 SNX6 CPT1A GCG VPS53 SASH1 KLHL29 CALB2 TMPRSS9 EPHA8 ZNF785 GPAM NEK6 GPIHBP1 GGT5 POLA2 GRB10 EFR3B LARP4 ATP6V1C2 ELFN2 YARS1 ZNF239 TFAP2B NUMBL KIF1A PDCD6IP AIFM3 MYT1L FPR1 ABR BCAR1 DISP3 EIF3H GMDS PARP12 OSBPL10 LNX1 DOCK7 ENSA MEIS1 GALNTL6 SSUH2 EGLN1 NDUFA11 INSIG1 TRIM5 SHISAL1 KYAT3 EIF2AK4 GRIN2D CHRNA7 KRTAP10-12 CCDC14 CCDC196 EDAR FRMD4A BIN1 ENPP7 CCDC172 TIA1 ATRNL1 ZFAT CR1L CCND1 AMOTL1 GABRA5 CNTNAP5 NTRK2 BECN2 SCIMP TENT4A FRAT2 HOPX LSAMP MCM9 TELO2 TADA2A SNRPE RNF19A OSBPL6 ZSCAN25 PLCH2 PERM1 PDIA4 FAR2 TMEM184A ESRRB PRDM16 UGT2B7 FAM169A NRXN1 MYBPC3 EMP1 SCN7A CSNK1G2 ATL2 COL5A1 LAPTM5 CNGB1 CSNK2A3 RHNO1 TADA2B ACAA2 LRRC14B CRYGD LSM8 RFX2 EYA1 HCN1 HDAC11 SCFD1 ITPRIP CTDSPL2 FSTL5 SLC37A1 RXRA AP1M1 CFAP74 RNF144A SLC6A15 CD109 EBF1 REG1A PPP2R2C OR10H5 PJA2 CD46 IFT81 SPATA13 SBNO2 TUBGCP3 PDS5A WNT11 OR11H12 SIRAL2 ZC3H7A CPXM2 CDH9 YWHAZ NOX4 SPG7 STX1B WNT3 ELAPOR2 ANKRD23 FGF9 GFM1 ZNF665 NKX6-1 IL2RB C1orf94 LMO3 NOS1 NSD1 LHPP JARID2 CPNE8 TSPAN33 CAMK4 QTGAL FAM13A NR4A2 TSHZ2 GNAZ RGPD2 TGDS RFC3 BARHL2 TAFA5 DYSF
